Source: Rummagene, which extracts columns of genes from supplementary tables. Genes are given as human symbols even where the study used another organism, and not in the table's order.

Genes (7): CD4, CD40, FOXP3, NCR1, CD163, CD8A, HLA-E
Column: v1.xml-Table_2-Immunofluorescence_marker

Genes (198): PDGFA, OLR1, DTX4, BLM, SLAMF7, JAK1, FANCA, MYCT1, PRKCA, CD40, SOCS1, CCNA1, PRF1, TNFRSF10B, EXO1, CST2, CCNB1, TYMS, IL2RA, ATF3, TLR8, IFNG, LILRA3, CXCL1, CDK6, CCL4, CDKN2A, CCL20, IL11, SLC1A5, CTLA4, MFNG, CDH5, BNIP3L, LOXL2, APH1B, MAGEB2, SPRY4, APLNR, VHL, IL2, BMP2, BCAT1, MSH6, MAGEC1, GZMB, IL24, CD300A, TNFRSF10C, FZD8, FZD9, CSF2RB, ADORA2A, TNFRSF10D, BID, IL1A, CSF2, IFNA1, BATF3, CEACAM3, CD19, MLH1, MAGEC2, LAG3, COL11A1, H2AX, CD79B, CXCL14, LILRA1, ICOS, IL21R, SNAI1, FAM124B, CDH2, POLD1, TNFRSF8, HELLS, MTOR, NEIL1, CCL7, PTGS2, KIR2DL3, RICTOR, BCL6B, ERBB2, TCL1A, CDC20, BRCA1, IFITM2, LILRB2, BBC3, BIRC5, NCAM1, CTAG1B, GPSM3, RRM2, PPARG, KIF2C, TNFSF9, BRIP1, NFKBIE, UBE2C, ADGRE1, REN, PIAS4, MAGEA12, RELB, GLS, PF4, RAD51, FLT1, BRCA2, NRAS, CASP9, ARG2, KIR3DL1, E2F3, HEY1, FADD, FGF18, PDGFB, MELK, MMP1, SELL, CENPF, TAF3, HNF1A, WNT3A, CES3, ICAM5, ICAM2, TLR1, TDO2, SIGLEC5, PLA1A, RIPK2, EGFR, KLRD1, ITGB3, TNFSF4, GPR160, COL11A2, FCAR, CD80, PFKFB3, SIGLEC8, CXCL6, ANLN, CCL2, INHBA, FUT4, CEP55, IL6, CD7, SELE, PROM1, IL15, MMP9, NLRC5, ROBO4, IL1B, CD274, IL10, KAT2B, PVR, VEGFC, MAGEA1, GPC4, NOS2, MAPK10, CCNE1, EIF5AL1, IHH, CCL8, MRE11, DNMT1, DEFB134, TNFRSF4, NID2, FCGR1A, MSH2, KDR, BAD, CDC25C, DLL4, SERPINA1, CXCL13, TMEM140, CSF3, TIE1, STC1, C5AR1, CD38, KIR3DL2, NCR1, CXCL5, UBE2T, SPP1
Column: 41416_2026_3536_MOESM1_ESM.docx-33-Gene

Genes (73): SPIB, CD3E, NLRP3, IL11, TDO2, PNOC, PTGS2, CCNA1, CDKN2A, IFNG, NEIL1, CES3, RELN, MRE11, BAD, FGF9, PF4, IL4, ATF3, BBC3, TNFRSF8, CSF3, ADGRE1, TLR7, COL11A2, KIR3DL1, TCL1A, BNIP3, TNFSF9, CDH2, MAGEA1, MAPK10, IHH, TLR9, KIR3DL2, CXCL5, CD79B, IFNA1, TNFSF4, CXCL13, OTOA, SREBF1, IL1A, APH1B, ARG2, PIAS4, TBX21, SLAMF7, FAM124B, TAF3, MAGEA4, WNT3A, BLM, SELL, MFNG, SLC1A5, E2F3, CTAG1B, IL17A, C5AR1, WDR76, CD19, BLK, CD7, HNF1A, LTB, IL2RA, CST2, MAGEA12, WNT5B, MAGEC2, RAD51C, IL2
Column: 41416_2026_3536_MOESM1_ESM.docx-34-Gene

Genes (19): CCL8, SPP1, PLOD2, PECAM1, CRABP2, ANGPT2, TLR8, GNLY, MKI67, TIE1, MRC1, GIMAP6, NID2, CCL2, FCGR1A, SERPINA1, RRM2, PDGFB, DIPK2B
Column: 41416_2026_3536_MOESM1_ESM.docx-35-Gene

Paper: PMC13675186
